Paper: PMC8327295
Source: Rummagene, which extracts columns of genes from supplementary tables. Genes are given as human symbols even where the study used another organism, and not in the table's order.

Column: jhc-8-823.nxml--Symbol
Caption: the top ten hub genes with the highest degree of connectivity (Figure 3A and **Table 2**)  Information for Metabolic-Related Hub GenesAPOA1APOA2APOBASGR1ASGR2PKLRF7FGGCPB2AMN
Genes (10): AMN, APOA1, APOA2, APOB, ASGR1, ASGR2, CPB2, F7, FGG, PKLR
